Gene lists read by software from the paper's tables and supplementary files (Rummagene). Names were converted to human gene symbols, whatever the organism studied; row order is not kept.

Genes (14): C3 CD14 CD36 COLEC12 CSF1 FCER1G GAPDH IL15 IL6 LIF MARCO TLR3 VEGFA WNT5A
Column: fmicb-09-00811.nxml--Primer_name
Caption: Table **3**  Transcriptional profiling of phagocytosis-related gene expression in microglial cells in response to B. burgdorferiCD14CSF1LYNMARCOPLA2G4PLD2SCARB1TLR3WNT5A

Genes (9): CD14 CSF1 LYN MARCO PLA2G4A PLD2 SCARB1 TLR3 WNT5A
Column: fmicb-09-00811.nxml--Gene
Caption: Table **3**  Transcriptional profiling of phagocytosis-related gene expression in microglial cells in response to B. burgdorferiCD14CSF1LYNMARCOPLA2G4PLD2SCARB1TLR3WNT5A

Paper: PMC5996889
